Paper: PMC6713634
Source: Rummagene, which extracts columns of genes from supplementary tables. Genes are given as human symbols even where the study used another organism, and not in the table's order.

Column: cbm-16-2-361.nxml--Gene_variant
Caption: **Table 2**  Statistically significant variants from GWASASH1LMUC1LOC 105379076PSCAPRKAA1LRFN2ZBTB20PLCE1
Genes (8): IL17A, CD14, CCND1, CYP2E1, CYP1A1, ERCC5, ACE, FASLG
